Gene lists read by software from the paper's tables and supplementary files (Rummagene). Names were converted to human gene symbols, whatever the organism studied; row order is not kept.

Genes (5): SLC45A2 MYEF2 SLC24A5 ATP8B4 DUT
Column: srep44548.nxml--Nearest_gene_s
Caption: were all in the same direction and of similar magnitude as the discovery sample (**Table 2**)  Melanin index meta-analysis results for suggestively associated SNPs that also nominally replicatedFreq.aSST-RTP2SLC45A2BEND7-PRPF18SLC24A5MYEF2DUTATP8B4EIF2S2-ASIP

Paper: PMC5353593
